Paper: PMC8165782
Gene lists read by software from the paper's tables and supplementary files (Rummagene). Names were converted to human gene symbols, whatever the organism studied; row order is not kept.

Column: 12863_2021_Article_971.nxml--Unnamed_4
Caption: for adipose deposition in chickens, such as ELOVL7, IL6ST, IQGAP2, PAX5 and CKMT2 (Table **4**)  Candidate genes in the selection regions and their functionsFGF10IL6STELOVL7IQGAP2CKMT2PAX5
Genes (14): PRR16 PCSK1 TLE4 MAST4 ANXA1 SLC49A3 VPS13A FER KDM4C FAM174A NTRK2 CETN3 NR2F1 WDR7

Column: 12863_2021_Article_971.nxml--Unnamed_8
Caption: for adipose deposition in chickens, such as ELOVL7, IL6ST, IQGAP2, PAX5 and CKMT2 (Table **4**)  Candidate genes in the selection regions and their functionsFGF10IL6STELOVL7IQGAP2CKMT2PAX5
Genes (25): ZNF608 DNAJC25 IQGAP2 PAX5 CDKN2A ELOVL7 PLK2 ADAMTSL1 MOB3B ATP5ME KIAA1328 FGF10 SLC46A2 KCNN2 EFNA5 VCAN IL6ST ACO1 ARHGEF39 CKMT2 ELAVL2 PCGF3 SLC14A2 BNC2 FRMD3

Column: 12863_2021_Article_971.nxml--Gene_symbol
Caption: for adipose deposition in chickens, such as ELOVL7, IL6ST, IQGAP2, PAX5 and CKMT2 (Table **4**)  Candidate genes in the selection regions and their functionsFGF10IL6STELOVL7IQGAP2CKMT2PAX5
Genes (6): IL6ST CKMT2 ELOVL7 IQGAP2 FGF10 PAX5

Column: 12863_2021_971_MOESM1_ESM.xlsx-Sheet1-Gene_name
Caption: the chicken gene annotation data (Gallus gallus 6.0) in the ENSEMBL database, we detected 2**1**  Additional file 1: Supplementary Table 1
Genes (194): ACO1 F2RL2 INIP KIAA1328 F2R ATG12 LPAR1 GNG10 CPLANE1 WDR41 PRR16 PHAX ELOVL7 SH3GL2 TBC1D2 HEMGN ARK2C MRPS30 PCSK1 SLC12A2 OTP CCDC112 RAB3C IL6ST SMC2 PLAA SNCAIP TBCA DNAJA1 ATG10 ELL2 SVEP1 PCSK5 CAST TDRD7 SRFBP1 F2RL1 XPA SPINK4 ECPAS NPR1 B4GALT1 PALM2AKAP2 MARVELD2 GTF2H2 SEMA6A PIGG CCBE1 SLC46A2 SLC26A1 ELAVL2 RPS23 ANXA1 PLPP1 PRDM6 NCBP1 CKMT2 THAP1 SNX30 PPIC VPS13A C9orf72 ST8SIA4 CHRNB3 ERAP1 NDUFAF2 LOX TSTD2 GNAQ MELK GRAMD2B HAUS6 IQGAP2 SLC49A3 IFT74 DNAJC25 NTRK2 TLE4 PLK2 MTAP CETN3 CD180 CRHBP CEP120 MTREX PCGF3 MBLAC2 ATP5ME ZBTB5 CTXN3 LVRN LRRC19 GRIN3A HAUS1 ALDOB LMNB1 FGF10 SNX24 RNF20 ANKRD55 DHFR S100Z PTGR1 MAP3K1 CDKN2B TMEM167A PLIN2 DDX4 MRPL50 PDE8B NEDD4L MOB3B FER NOL6 PAX5 MAST4 ELP1 KDM4C WDR7 PRRC1 TOPORS MARCHF3 KCNN2 CHRNA6 MRPL17 AP3S1 TRMT10B PIK3R1 EFNA5 IDUA VCAN NR2F1 DEPDC1B CDKN2A FRMD3 KIAA1958 NUP155 AGGF1 TEK PGGT1B PTBP3 FAM174A GRHPR ARHGEF39 ADAMTSL1 PDE6B CAAP1 FEM1C FBN2 CORO2A BNC2 UBE2R2 PDZD2 GCNT1 TPGS2 RNF170 HSDL2 DCAF10 AQP3 FBXL17 AP3B1 MUSK SMIM15 TMEM175 WDR70 SLC14A2 PRUNE2 LOXHD1 POLR1E SUSD1 BDP1 UGCG CDO1 ALDH7A1 RBP4 SLC38A9 APTX ARB2A MEGF10 SMU1 COMMD10 RHOBTB3 TLE1 SNX2 SLC1A3 PSTPIP2 MCCC2 SHOC1 GLRX TRIM36 TMOD1 ZNF608 TMED7 TXN
